Paper: PMC10264249 (part 2 of 3)
Gene lists read by software from the paper's tables and supplementary files (Rummagene). Names were converted to human gene symbols, whatever the organism studied; row order is not kept.

Column: 41587_2022_1551_MOESM3_ESM.xlsx-Table_S2b-Unnamed_5
Caption: Strand-seq library preparation could represent a readout to allow functional characterization of SVs (Fig. **1**)  Supplementary Tables 1–17
Genes (1420): LRRC47, LMNB2, DNAJC13, TIMP2, LRRC4B, CGNL1, EEIG1, MNAT1, TRMT2A, GALNT11, NOS1AP, WDR7, IKBKG, SPOCK3, FSBP, GPR39, COL28A1, CCDC39, VRK1, RPS6KA6, AFF3, ARL6IP5, TRHDE, FASN, CDC42EP4, LRRC8A, HOXB9, TJP3, TYR, ZNF347, ADAMTS20, ZC3H18, HACD2, AGAP3, OPRM1, CMIP, KLHDC4, GDAP2, IPCEF1, MMP3, ABLIM2, TRIM11, ELFN2, STK11, TBC1D8B, TRPC3, SLC16A5, MTCL3, TBC1D19, MYO1F, SLC16A10, SLAMF7, MMP26, PPP1R16A, UPP2, TRIM72, ADAMTS3, STK10, EML6, TIGD5, KLC1, ERCC6L2, PRELID3A, WDR49, FGGY, BRAT1, RBMS2, PAX8, ATR, GPR137C, DTL, DAB1, TGFBR1, OPN3, RNGTT, PDGFA, KLHL25, MVK, KLHL34, CCDC30, CTTNBP2, EIF3L, POMGNT2, FLNB, BAIAP2, DNAJC24, CWH43, RSPO3, CD96, JAK2, SNX13, DNAAF1, PAGE1, NCLN, PRELID2, EME2, MED12L, HPF1, RUSC2, FAXDC2, EFHC1, NUS1, CTCFL, ZNF24, ASB4, MTX2, SBNO2, SCN9A, PIAS1, TNS3, STT3A, TPTE, HMX1, SLC41A2, ETV6, MFSD6, BDNF, PTCHD4, PGCKA1, PPP2R2C, PES1, NEXMIF, GALNTL6, NACC2, CNFN, ABCA7, RAD51B, HECW2, IL3RA, CLDN4, LAMA5, KIAA1328, NFIC, TNFRSF10B, CEP350, CMSS1, TELO2, DYNC2H1, SLC38A12, PLOD1, KCNH7, PDS5A, EPHB2, ZCCHC10, DGKI, NOMO3, HDGFL2, RBMS1, CLPTM1L, CCDC38, IQGAP3, MLPH, PLD1, LMTK3, ACTN4, MAP3K13, TNIK, SPC25, KPNA6, CNTN4, PARD3B, RGS21, IMPA2, AKAP7, RWDD3, NDUFB7, VPS13B, DNAH7, ATF6, AUTS2, ANO5, VRTN, RAB11B, TTC21A, DNM3, THSD7A, FAF1, FAAP20, DPP4, CASK, GFOD1, RABL6, MTMR9, FYN, PIK3CG, SLC44A5, KLK9, SLC27A5, COMMD10, CEP57, CTBP1, USH2A, DECR1, PAM, TMEM106B, TMEM200A, NEK1, NHS, ST3GAL6, ISG20L2, POLA1, CACNA2D3, EHD2, CNTRL, MYH15, DTWD2, DCLK2, FSHR, PRR5-ARHGAP8, GOLGA3, LRP5, SCML1, RAD54L, PCNX1, COL21A1, CFAP91, CXCL12, ASCC3, LRRC66, PRPF6, NPLOC4, ARID3A, CFAP20, HMCN1, CDCP1, CAPN15, CDH9, GGT5, CEP164, TIMELESS, QTMAN, NUDCD1, RGS9, NIT2, MAST4, CARD11, PAK5, UNC13B, CDH4, UBR3, SERGEF, SLC52A2, CCBE1, RPUSD1, GIGYF1, NRXN1, TRPS1, NFIX, GSTCD, SCUBE1, RICTOR, RGS14, CLASRP, SHC4, RNF180, TMEM178B, ERGIC1, HSPA4L, TMEM131, NCOA7, PDE4D, RNF166, ADGRL4, OGDH, WDR41, SMARCC2, SPIRE1, RASSF3, SLC8A1, INTS12, MLXIPL, PAG1, MRPL3, ZNF782, HSD17B4, NLRP13, PPP1R1C, NANOG, GRM5, UBE3B, NTNG1, PIP5K1C, ABI3, TGFB2, CELF4, NTRK2, ZNF93, USF2, RNF126, RALY, MED31, MORC1, G6PC3, SLC35F3, ATP8B1, DENND2B, FHOD3, ARHGEF18, AHI1, DSE, GLI3, SOX6, SART1, SLC4A4, SLC30A10, RGPD4, DENND11, MAN1A1, MAP3K9, RTN2, GRIA2, VAV3, ROR1, BCL9L, PAGE5, LYSMD2, IQCJ-SCHIP1, CNOT12, LRRTM4, CLDN11, KRTAP19-3, RPL37A, CDC14A, RCN3, RABGAP1L, CHRM3, CTU2, COQ8B, HSPG2, ITLN2, PPP1R1B, ACTN1, PTPN6, ARHGEF12, ZFR2, POU2AF1, KCNK2, ZNF600, DPP9, CASKIN1, CORO1C, TP73, SKAP2, CDH18, KLHL32, SUMO3, BRWD3, NYAP2, CDK1, NDST3, NLRP7, MED16, KIFC2, TRDN, P4HB, MAPRE2, GNAT2, ALCAM, CADPS2, ANKLE2, TAF1C, COL24A1, CDC45, LZTR1, KLHL5, KIF13B, ELP1, CFAP44, ADAMTS12, BCAS3, ACTB, SLC5A11, MRE11, CYP39A1, SNX19, IL1R2, ZNF451, HOXC6, CLDN16, SCAND3, MORN1, GPT2, WNT7A, NPAS3, SCFD2, NEB, SYTL5, FGD1, PRR16, DPYD, NEK11, BICC1, LGR4, PRKN, PCBP3, TICAM1, USP40, GNG2, CNTNAP2, SELENON, LHX1, TMEM268, CAPN10, GLIPR1L1, PHKA1, CDHR2, CFAP69, SCAMP2, PRKG1, ST6GALNAC3, MED23, HMGCLL1, AOPEP, IGF2BP1, NARS1, AK9, SGIP1, LASP1, EDA, PLCL1, UNC5D, TEX9, GNGT1, WDFY3, POU6F2, SPAG16, PARG, DAND5, SWT1, TK1, CASZ1, TALDO1, MACF1, TRPC1, HOXC4, NLK, MAST3, SNRNP70, CCNG2, CDHR5, PRKCE, ROPN1, PRPF8, RIMS1, MEOX2, CAMKMT, SH3RF3, SPIDR, ZPLD1, GAGE10, FPGT-TNNI3K, PCSK2, COL1A2, PRMT7, WIPF1, EFR3A, S100A11, MCPH1, FOXK1, GSR, DOP1A, METTL13, PISD, FAM110A, IL1RAP, SLC25A25, HOOK2, PRDM7, TOB2, SPIRE2, UBALD1, SSPN, PRDM5, MAP2, CTNNBL1, LSG1, RBMS3, ERCC1, NUSAP1, GUCY1A1, ARF1, ROS1, SMARCAL1, PEX11G, MROH1, COPS3, CDH8, GRM3, CD36, DENND1B, RNF169, NRG2, KIAA0825, CDA, FBN2, AGMAT, SLC35B3, TMEM87B, NR4A2, MAD1L1, GALNT3, MRPS28, MBOAT7, ARFGAP1, CNNM4, FAM91A1, MID2, TNFAIP8, SQSTM1, VCF2, LRRC49, GALNT1, KIF19, KCTD16, SLC22A23, ATP2B4, SCFD1, ADCY10, PRKCA, ZNF800, LAMA2, EPB41L5, MARK4, PTPN13, SYT1, NID2, MBD5, KLF15, BCKDHA, REPS2, MUC6, GLCE, MAGI2, SLC6A17, LMTK1, ATP6V1E2, SUPT3H, SMAD5, CRB1, RBMX, HNF1B, THSD4, MET, GMNC, PPP1R14C, MYH9, C1QTNF6, ST8SIA4, ZNF253, SORCS2, AFF1, STXBP5L, ZNF385D, CUX1, ARHGAP22, ZNF385B, MTMR14, TBC1D2, APLF, CRMP1, CYTH3, TMEM161A, SELENOO, SAMD12, CFAP206, HOXB7, SLC6A6, POLR3B, ARPC1B, HIGD1A, TG, ACE, SPHKAP, SPP1, CTDNEP1, CEP85L, ENO1, IDUA, CNGA3, ZNF845, DEF8, AHNAK2, WDPCP, FAM174A, TPR, EMCN, ZNF804A, FAM3C, RIGI, EPHA2, DGKE, KCNG3, POU6F1, KCNQ5, HIP1, PPP1R13B, NR3C2, SLC38A2, IMMP2L, HCRTR2, BCAS1, SLC25A10, SNTG1, DTNB, HYCC1, ZNF133, CEMIP, ATP6V1E1, FMN2, PDCD6IP, UCHL1, ZNF418, TBC1D5, EDIL3, BAZ1B, ELAVL1, SNX7, DNAH6, LEPROT, DOCK7, SAMD11, TTC23L, SMAD7, XPR1, CYFIP1, ZC3H7B, POT1, RANGAP1, PIK3R2, ERC2, DDOST, FAM171A2, TNRC18, PTK2, MTBP, TANK, MSANTD1, TENM2, ARL13B, S1PR3, CFAP77, ITPR2, C1orf54, CAPS2, ITPA, METTL15, ABCB1, MYBBP1A, NUP98, NIBAN2, KYAT1, CFAP54, SEMA7A, EEF1G, ZC3H6, FBXL7, ZNF804B, CHTF18, LRRC9, ZNF433, ANK3, TM7SF3, CACNA1H, VSIG10, IL17REL, DNAJB5, AIM2, MSH4, STK31, ZNF276, PRSS23, PLVAP, CHRM2, KRT8, NXN, GAS2, TLE2, RIMS2, TSPAN4, GLRA3, PCM1, RPL23A, NME8, EAPP, TMEM108, PPM1L, TAF2, TLL1, CD300A, EPHB1, AZI2, GLIPR1L2, ATP1A3, LARP4, FAM151B, ZNF701, MEI4, COLGALT1, DRC11, DMD, NCKAP5, ARL15, AGBL3, DEFB124, RNF216, DAW1, SLC5A5, DYNC1LI2, SLC35F1, QSOX2, ZNF407, AJAP1, VIT, LDLR, DHCR24, RBFOX2, PLEC, PPP1R13L, QPCTL, LAMA3, VRK3, ARHGAP32, NUBPL, KCNH8, C4BPA, AHNAK, ITPR3, NEDD8, MYL4, FBLIM1, RHOJ, MCTP1, RUNDC3B, TMC6, VPS13C, ICAM5, ERG, TBL2, SRFBP1, DEGS1, GALK2, BAZ2B, ZBTB46, RBM47, TTC29, FILIP1L, GNAL, LRP12, ZIM3, ATL1, KLHL26, GRIN2A, ELMOD2, TYMP, AZU1, PSMD5, EMILIN2, LTBP1, KRT72, EPS15, GNB1L, PIK3C2G, SCN1A, GRIK3, TGFB1I1, TTC6, INTS1, AP3B1, TCIRG1, CARMIL1, ATP8A1, ARMC8, EXOC6B, CCDC91, ERBB4, SPRED1, ATP9A, FMNL2, RFX3, GULP1, MMD2, ADAM2, STARD10, EPS15L1, ULK4, DZIP3, TKT, KLRF1, TANGO2, WFDC9, SNX4, MADCAM1, TMEM94, THADA, AP3S1, SMARCAD1, ARFGEF1, AGRN, ZNF791, DNAJC6, BCL2L15, KLKB1, UBE4B, POLG, UBE2E2, HAGH, CHSY3, DAGLB, ADA2, EEF1A2, HMMR, ST3GAL4, EMC10, CREB3L1, BCL9, CNOT2, HS3ST5, BABAM2, SSBP2, KCNT2, SERP1, NT5DC1, ODF4, GNG7, PDE11A, CD47, CWC27, GRM1, BMPR1B, RPL22, PRR12, WDR62, PTPRZ1, CA5A, BNC2, IRAK4, PI4KA, EPHA5, SNRPC, SPC24, METTL16, CRIP2, ACP7, TRIO, ARHGAP20, GLS, SSB, SFRP1, FBXW7, CYP2J2, SLC27A6, LARP7, ABCC1, MTSS2, NCAM2, TMEFF2, CLASP2, LRP2, CFAP299, MAGI1, DDX60, COCH, MRPS21, ODF2L, CD2AP, SLF1, PCSK5, PTPRU, OXR1, CCDC25, ITGA9, RAB30, GRM8, RANBP1, ATP4A, ELP4, ICAM1, AFG1L, ATXN10, GABRB1, GAREM1, RARRES2, THRB, RCHY1, MSLN, PTPRC, TMEM232, TMEM131L, TTLL1, LANCL1, SLC3A2, SKI, THEMIS, GRHL2, DPAGT1, TAFA5, PLAGL1, NEMP2, FRAS1, CREB3L3, RHOU, SLIT3, ELAPOR2, MAGI3, GSE1, NQO1, TMPRSS9, ZDHHC11B, THBS1, GRID2, KCND2, MAPK10, HPD, CFAP418, IMPA1, NKD1, CDK14, DDX19B, MSRB3, ZBTB40, DCAF4L1, TNPO2, UBE2R2, UBE2D2, ZNF91, ZNF506, KCNIP4, SH3RF2, PTCD2, FBXL17, SLC12A1, PHLDB1, OLFM2, CADPS, LHFPL3, RHBDD2, CNTLN, ATAT1, REXO1, ADAR, SEC62, TFPI, DTWD1, MATK, CEP128, PTGR1, IQCJ, PKN3, MED27, SLC30A8, NWD2, CDH10, FCSK, CEP112, HAVCR2, PEX5L, TONSL, COX19, PAQR3, CFAP47, ZNF132, ZNF512B, VGLL4, TEPSIN, PMP22, SNCAIP, SYCP2, SLC8B1, PDE5A, PRR4, TPM1, GPHN, KRT37, IQUB, ARHGAP42, ARAP1, BET1L, CYB5R4, MYO9B, PEAK1, TTN, BLMH, EYA4, HMGA2, PPL, OOSP2, EDNRA, KCTD5, GABPA, MPPE1, BRSK2, AKAP19, LIFR, RTN4IP1, SRPX, IGSF6, KLHL27, CSNK1G3, SERINC1, XRRA1, SEMA3A, PCNT, USP24, NBAS, GPR143, CDK4, ATP6V0D1, SCAPER, ZMYM4, PTH2R, FAM227B, ARAP2, RADX, ADAMTSL1, C16orf96, OR5V1, EIF6, ST7, PAWR, CERCAM, PDE7B, PHIP, UQCRH, CNR1, ADAMTS9, IFT20, BMP2K, ZNF785, EXD3, SAMD13, NAA60, INTS6L, CSTPP1, TNC, PRKCZ, GNAQ, PGD, TRIP4, FAAH, SUCO, ZC3H3, ERCC6, ANO10, MEIS1, BAALC, GALNT17, ZBTB7A, ADGRL2, MAN2B2, MED15, RGS6, LPCAT1, IGSF9B, CELA2B, PDGFRB, ENO2, WNT2, ADGRL3, FBXO46, PTPN11, CSRNP3, PTPRN2, STAG2, RERGL, GGH, POLR1C, PKIB, HNRNPM, FSD1L, PKIA, CCDC171, TMED3, BLTP1, KIR2DL3, ZBTB20, HMG20A, KLHL23, CSRP2, SEMA4F, SCIN, TBC1D13, CSNK1G2, LAMB1, NFXL1, PIEZO1, NTNG2, CACNB4, TMEM117, ATXN2, TNRC6A, INO80C, ADAMTS19, ITGA2, CDH15, RPS6KB2, GTF2I, ASPSCR1, SH3RF1, CCDC62, RAPGEF4, ELMOD1, STAU2, POM121C, ALDH1A2, PRR5, GALNT13, ZNF709, THSD7B, TOX4, PSMD3, NOVA1, PCSK1, PRH1, ABCA13, APC2, TRABD, LRP8, SPSB1, TAFA2, FAAP24, TUFT1, MYO9A, NME6, LRRC7, PALM, C12orf56, BCL7B, TFB1M, SUMF1, CBR4, PTPRK, ZNF154, SNRK, SAE1, CTSB, GHR, IQCE, TTLL11, BCAR1, ULK3, JAZF1, TTC7A, DCTD, ARHGAP6, DOK6, G6PD, SPSB2, TMED7-TICAM2, FOXP2, RNF4, DGKB, VEPH1, ABCA3, STPG2, GTF2IRD1, AP3D1, CHLSN, TSPAN7, BMP3, RBSN, DGKZ, CFLAR, CPA4, VAC14, ZNF217, MAGEA4, PEX3, MMP17, MAPK8IP3, SIN3A, STK3, ATG5, ARHGAP26, DNAH14, MYLK, MRTFA, DENND4B, MORF4L1, ANKRD36, PARP8, CFTR, TTC28, SNRNP48, SESN1, STAC, S1PR5, MTERF1, CLU, LPAR1, CRPPA, GNAI3, INTS11, TPRG1, EVC, PGLS, PHC2, SATB2, NYX, PCDH15, SLC25A27, ZSCAN21, FAM81A, TGM2, MCC, PNN, HEG1, NEDD1, FSTL5, FLNA, GLDC, ADAMTS5, IFIH1, ARHGAP4, VWC2L, FADS3, HGF, SLC4A10, FNDC8, AFTPH, AGTRAP, GPM6A, FKTN, BRINP3, CAMK2D, TDRD7, SLC7A11, FBXL18, LGR6, ELOVL6, STK39, VCAN, FANCL, COL6A1, MPIG6B, PLCB4, TSPAN13, NPAS2, CD34, SYPL2, HIVEP2, RAB3C, PTPRM, ZNF277, MATN2, WIPF3, TLCD4-RWDD3, ANKRD11, BTBD9, RFX8, LRIG1, TMEM202, SYCP1, CEP290, CYBRD1, POLRMT, SPEF2, NFIA, ONECUT2, UNKL, HIBCH, SLC25A41, LEKR1, CDIN1, SLC22A16, TPM4, TPK1, LHFPL2, VCAM1, BTBD2, ZNF678, KIF6, SATB1, BRD10, CTCF, NPAS1, SLC5A8, NREP, RELCH, ZMYND19, C22orf23, SPPL2B, COL5A1, CKLF-CMTM1, RRP9, WBP2, CDC26, EFNA5, TRAPPC9, RUNX2, CSF2RA, CCDC170, WDR35, DCDC1, FRK, CLIP2, FAM229B, IMPG2, FOXP4, RANBP17, SLC25A45, IFT57, TNKS, ABCC3, RAVER2, NEGR1, PIK3R1, CFAP74, CLIP1, EPHA3, GFM2, ARPC1A, JAG2, EFCAB14, C1orf141, ZNF789, IQGAP2, APOL4, DISC1, PTGES3L, CALCR, ERCC2, HHIP, HPCAL1, TRPV1, ATG10, HDAC9, NAA10, ANKRD31, MORC4, ADAM32, ACHE, GALP, PRKRIP1, ATP9B, IL23R, ABCB4, FADS2, ACSS3, GPAA1, MISP, PSMB7, LAPTM4B, UBE2J2, TFAP2C, RAB4B, PCDH10, SNAP91, ZNF880, ELL2, LTA4H, GPC1, TBC1D1, RAB11FIP3, MYO1D, SEC14L1, RGS11, ASXL1, NAALADL2, VMP1, ETV1, NLRP2, TXNRD1, AMOTL2, MMS22L, MECOM, RADIL, KCNC3, ZNF787, SUMO2, ZNF618, FLACC1, CISD3, CRISP1, ANTXR1, ZFX, CLSTN2, SLC22A10, NEDD8-MDP1, PDE8A, NIPAL2, ALKAL1, RSRC1, UNC79, KCNH1, SPNS2, FAM13A, EXOC4, ZNF490, TNNI3K, PDE4B, CACNA2D1, PKNOX1, ZNF329, IGF2BP2, EDN1, ZNF675, ZNF774, COL4A3, CHCHD3, SHCBP1, SRBD1, CCDC149, AMMECR1, RPS6KC1, SUN1, NKAIN2, RPGR, PPM1J, MAN1A2, LBH, MAPDA, IQCH, MYRF, CCDC18, CILK1, OPA1, LEPR, BIK, NME7, NOL9

Column: 41587_2022_1551_MOESM3_ESM.xlsx-Table_S2e-Unnamed_4; 41587_2022_1551_MOESM3_ESM.xlsx-Table_S2e-Unnamed_5
Caption: Strand-seq library preparation could represent a readout to allow functional characterization of SVs (Fig. **1**)  Supplementary Tables 1–17
Genes (18): PARP3, USP14, ABCA5, FMC1-LUC7L2, OPALIN, TRNT1, EFCAB6, MMP24, ZBTB25, RPL7L1, ANXA3, PDE3B, NDUFAF5, GPALPP1, CNOT12, DNAAF5, ATL1, LUC7L2

Column: 41587_2022_1551_MOESM3_ESM.xlsx-Table_S2f-Unnamed_4; 41587_2022_1551_MOESM3_ESM.xlsx-Table_S2f-Unnamed_5
Caption: Strand-seq library preparation could represent a readout to allow functional characterization of SVs (Fig. **1**)  Supplementary Tables 1–17
Genes (11): RCC1L, CCT7, YWHAB, RUNX1T1, TRIM14, SLC43A1, ARFGEF1, NPR2, HSH2D, SLC3A2, SMG9

Column: 41587_2022_1551_MOESM3_ESM.xlsx-Table_S2g2-Unnamed_4
Caption: Strand-seq library preparation could represent a readout to allow functional characterization of SVs (Fig. **1**)  Supplementary Tables 1–17
Genes (109): SYK, ANKIB1, BSN, ARHGAP4, SLC7A5, FAM149B1, LRSAM1, METTL21A, MYBL2, RAB38, MED12L, DYRK3, NLRC4, RPN1, RCBTB1, RASAL1, TEKT1, BRD1, FLRT2, L3MBTL2, GNL2, NFAT5, RTF1, ENOPH1, TTBK2, ACSL1, FCRL3, FAT1, YWHAG, BMPR1B, ISY1, LYN, NR4A3, CNOT2, SEPTIN6, ANKDD1B, WNT5A, PWWP2A, PPAT, LIX1, GAB1, LCMT1, BET1L, SLC6A4, MAN1A2, SMAD3, NOXRED1, VPS33B, SH2B3, CROCC2, INO80, LCE1B, CCDC34, CSPG4, ZNF814, ZNF512B, GTPBP4, NFATC1, GPA33, DHX34, RAB40B, USP45, ARSK, PAX2, IKZF2, JMY, GPR63, EXOSC7, COX19, GDPD1, PCBP3, APBB3, OGG1, HUWE1, TRIO, MTURN, PDXK, OPRD1, DNAJC9, CEBPZ, EXT2, ULK2, CGAS, PPA1, GNAI2, TMEM87A, RABEP1, ADGRB2, CDH9, PRXL2A, C6, MELTF, TMEM117, DNM2, KLF13, H2BC3, TSN, DACT2, TOMM70, LARGE1, PPEF2, KLHL27, EMC1, IVD, TNK2, PIEZO1, MRPL48, CHST13, RAB28

Column: 41587_2022_1551_MOESM3_ESM.xlsx-Table_S2g2-Unnamed_5
Caption: Strand-seq library preparation could represent a readout to allow functional characterization of SVs (Fig. **1**)  Supplementary Tables 1–17
Genes (108): GPA33, ZNF512B, BET1L, ACSL1, DNAJC9, ISY1, GPR63, SYK, DNM2, RAB40B, RASAL1, ZNF814, ANKIB1, TSN, TRIO, CSPG4, NR4A3, METTL21A, LCE1B, PPAT, LYN, GDPD1, MED12L, MTURN, MRPL48, DHX34, MAN1A2, H2BC3, TMEM87A, SH2B3, CNOT2, TMEM117, LARGE1, PIEZO1, SLC7A5, ENOPH1, EXOSC7, IVD, RCBTB1, MELTF, CDH9, FLRT2, PDXK, GNL2, RAB28, LRSAM1, L3MBTL2, NFATC1, DYRK3, EMC1, PRXL2A, NFAT5, GNAI2, SMAD3, DACT2, ANKDD1B, PWWP2A, WNT5A, EXT2, PPA1, VPS33B, COX19, BSN, CEBPZ, PAX2, PPEF2, TEKT1, LIX1, USP45, MYBL2, FAT1, HUWE1, LCMT1, RABEP1, FCRL3, KLHL27, SLC6A4, ULK2, TOMM70, APBB3, KLF13, IKZF2, C6, OPRD1, TNK2, RAB38, GTPBP4, RTF1, NOXRED1, GAB1, CGAS, OGG1, YWHAG, PCBP3, TTBK2, RPN1, BMPR1B, INO80, PAK6, ARHGAP4, JMY, CCDC34, ARSK, FAM149B1, BRD1, CHST13, ADGRB2, NLRC4

Column: 41587_2022_1551_MOESM3_ESM.xlsx-Table_S2g3-Unnamed_4
Caption: Strand-seq library preparation could represent a readout to allow functional characterization of SVs (Fig. **1**)  Supplementary Tables 1–17
Genes (105): H3-4, DNAJC10, TCAF1, MIF, KCNH3, ACSL1, LDLRAP1, BANF1, COX6A1, PRNP, TTLL5, ABCF3, MED1, HSPB1, SAXO6, RIMS4, REST, VPS37A, CHLSN, MRPS18A, SRSF12, CDCA4, OR2B2, APBB2, RGL2, FGF2, ZNF846, PPEF2, GNB4, ZNF814, CNOT2, ARV1, LRP4, RUNDC3A, C19orf33, ABHD13, EXOC3, COX17, CECR2, LRIF1, IRF4, SLC39A9, RIOX1, TIGD3, MRGPRG, HDAC6, MIA3, GCLM, NPIPA2, KLF2, NUCB2, HSDL2, LIX1, GRSF1, EEF1B2, TMEM147, GET3, SCAMP3, CMTM3, CLDN34, SCAMP4, OR6C4, LACTB, SRSF1, GTF2IRD1, SH3BGRL3, CHST13, H2BC9, DNPH1, CRIP2, SASH3, TEKT1, RAG2, UQCRC1, CD58, MRM2, BMAL2, RPL41, PSMD8, PLEC, TMEM185B, FBXO15, GSTT2B, NSF, COMMD2, POLR3GL, LY96, COMMD5, CLPTM1L, SLC6A4, HPCA, ITM2C, RAB40B, NKAPL, EIF5A, FBXO39, EFR3B, ICAM4, HAVCR2, RASL10B, H1-2, PARVG, SEPHS2, SLC35G2, DENND6A

Column: 41587_2022_1551_MOESM3_ESM.xlsx-Table_S2g3-Unnamed_5
Caption: Strand-seq library preparation could represent a readout to allow functional characterization of SVs (Fig. **1**)  Supplementary Tables 1–17
Genes (105): RIMS4, LRP4, FBXO15, ITM2C, TMEM147, NUCB2, KLHL23, C19orf33, SAXO6, EFR3B, MRGPRG, LDLRAP1, ZNF846, SLC35G2, COX17, MRM2, LY96, NPIPA2, TEKT1, BMAL2, FBXO39, EEF1B2, IRF4, GNB4, LIX1, KLF2, MIA3, RASL10B, CLPTM1L, TTLL5, NKAPL, GCLM, CD58, H3-4, HSPB1, RAG2, CHST13, RAB40B, BANF1, SLC6A4, MIF, SCAMP4, POLR3GL, VPS37A, SLC39A9, FGF2, REST, HDAC6, EXOC3, SCAMP3, PARVG, KCNH3, SEPHS2, CECR2, COMMD5, ABHD13, RUNDC3A, OR2B2, UQCRC1, DENND6A, ARV1, SRSF12, OR6C4, HPCA, PSMD8, EIF5A, LACTB, DNPH1, GSTT2B, GET3, TIGD3, CRIP2, APBB2, MED1, TCAF1, H1-2, NSF, SRSF1, RIOX1, COX6A1, CHLSN, DNAJC10, ICAM4, SASH3, TMEM185B, PPEF2, COMMD2, RPL41, CMTM3, MRPS18A, CNOT2, PRNP, GRSF1, GTF2IRD1, SH3BGRL3, PLEC, RGL2, H2BC9, HSDL2, LRIF1, HAVCR2, ACSL1, ZNF814, CDCA4, ABCF3

Column: 41587_2022_1551_MOESM3_ESM.xlsx-Table_S2g4-Unnamed_4
Caption: Strand-seq library preparation could represent a readout to allow functional characterization of SVs (Fig. **1**)  Supplementary Tables 1–17
Genes (206): EFTUD2, RABEP1, ACBD3, FAM149B1, MACF1, SLC4A2, CYFIP2, TSN, ZNF814, STX16, MKS1, ARHGAP4, TRAF1, TESMIN, TFEB, YWHAG, DHX34, COQ6, TAFAZZIN, ZNF490, CMTM6, CTNND2, TSPAN3, STRN3, MTFMT, IRF2, ME1, RAB23, MMP28, LZIC, PFDN1, SC5D, CELSR2, DDX23, STOML1, MAPRE1, KIF3B, L3MBTL2, CCDC175, ZNF512B, GDPGP1, ISY1, PON2, ATF7, CABLES2, RUNX3, LRRC43, BATF3, CSPG4, TSHZ1, DNAJC9, IL2RA, DDIAS, TFDP1, TRIM27, CSNK1G2, SIPA1L3, FAR1, TMEM268, IL21R, CNTROB, EXOSC7, PTPRJ, DUSP14, MXD3, SERPINH1, POLG, RPL22, MS4A14, IGSF8, SACK1E, LETM2, ACP7, CTC1, SKIL, ETFDH, ARSK, FUCA1, SLC33A1, NAPA, EPRS1, PLEKHM1, VPS33B, PIEZO1, CCDC171, NFAT5, CCDC12, GNAI2, GAB1, TJP3, IL4I1, HOXB7, PALM, FANCD2OS, PPP6R3, RAD50, DENND5A, GTF2E1, HMOX2, PCYOX1L, CEBPZOS, ZNF789, CPSF7, PDXK, AGAP2, SEMA4G, ENTPD5, BET1L, PIK3AP1, MED12, DNAH17, MANEA, IDH1, COG7, ZNF556, FAM234A, TRIM4, TRRAP, SCYL1, CDK5RAP1, CDKN2A, WNT5A, MSLN, PCMTD2, JADE1, CERCAM, SRSF4, RCBTB1, MAK16, RAB28, CRAT, CCDC34, ANKRD52, SMAD4, MCM2, PCID2, EDEM1, PANK2, ADIPOR1, GBP4, PPIC, HAL, SH3GL1, MRPL43, RERE, ADA, MYBL2, TTLL1, FBXO15, CCDC126, ASXL1, ARHGAP24, AAR2, LRSAM1, ZNF646, CROCC2, NR4A1, ZC3H4, TBC1D25, FARSA, CTR9, NSUN3, PRCP, CEBPZ, METTL22, SPSB1, LHX2, ST6GAL1, ALOX12B, RMC1, SYK, WNT9A, SURF4, TFG, ZFC3H1, CYP4V2, RAP1A, METTL21A, INAVA, GTPBP4, GYS1, LDLRAP1, ZNF197, AGO4, MAP3K2, SLC22A5, RAD54L2, BEND4, RAD9A, ESF1, NLRP7, ISY1-RAB43, TNFRSF10A, CEP68, SPPL3, SPNS1, TOMM70, TCF3, MYO18A, ZKSCAN2, NAP1L1, CSNK2A1, ZNF285, SGSM3, C1orf146, ATP2A2

Column: 41587_2022_1551_MOESM3_ESM.xlsx-Table_S2g4-Unnamed_5
Caption: Strand-seq library preparation could represent a readout to allow functional characterization of SVs (Fig. **1**)  Supplementary Tables 1–17
Genes (204): IRF2, IL4I1, ZFC3H1, ATP2A2, CCDC171, LHX2, DDIAS, STX16, FANCD2OS, COG7, SLC4A2, ST6GAL1, PFDN1, SC5D, NAPA, TFG, RCBTB1, FAM234A, CSNK1G2, TFDP1, RAD54L2, SACK1E, RABEP1, MSLN, SMAD4, DDX23, TBC1D25, CEBPZ, IL21R, TMEM268, ASXL1, SGSM3, MS4A14, IDH1, COQ6, PON2, CDKN2A, EDEM1, AGAP2, TSHZ1, DHX34, DUSP14, TSN, ALOX12B, WNT9A, ACBD3, LRRC43, RAB28, EXOSC7, BATF3, PCID2, FBXO15, SERPINH1, PDXK, ZNF789, MXD3, SYK, ZKSCAN2, MKS1, RERE, METTL22, CCDC175, FARSA, CEBPZOS, CPSF7, RPL22, ANKRD52, ZNF814, CMTM6, INAVA, TESMIN, NR4A1, FAM149B1, ARHGAP4, ZNF646, MACF1, MED12, L3MBTL2, EPRS1, TRAF1, TFEB, MANEA, HOXB7, CSPG4, BET1L, CRAT, SLC33A1, C1orf146, TTLL1, ZC3H4, RAB23, PPIC, ETFDH, AGO4, CEP68, BEND4, CNTROB, ATF7, NLRP7, WNT5A, GTPBP4, TRIM27, IL2RA, MYO18A, PTPRJ, SKIL, CTR9, PLEKHM1, LETM2, SPSB1, LZIC, JADE1, CYFIP2, MTFMT, CCDC12, MMP28, DNAH17, GBP4, ISY1-RAB43, PANK2, GAB1, RUNX3, RAP1A, ME1, EFTUD2, TNFRSF10A, MCM2, ADA, SEMA4G, STOML1, GTF2E1, AAR2, ADIPOR1, DNAJC9, SIPA1L3, MAP3K2, NAP1L1, MAK16, MAPRE1, GNAI2, MYBL2, SLC22A5, NFAT5, CELSR2, POLG, LDLRAP1, CCDC126, CCDC34, CDK5RAP1, RAD9A, CERCAM, PPP6R3, HMOX2, ZNF197, CABLES2, PCYOX1L, PIK3AP1, TCF3, YWHAG, MRPL43, SPNS1, SPPL3, FUCA1, GDPGP1, STRN3, PCMTD2, RMC1, HAL, ISY1, ARHGAP24, SRSF4, LRSAM1, ESF1, PRCP, SCYL1, ARSK, SH3GL1, TJP3, CSNK2A1, RAD50, DENND5A, CYP4V2, ZNF285, NSUN3, GYS1, TOMM70, TRRAP, ZNF512B, ENTPD5, SURF4, IGSF8, TRIM4, KIF3B, PIEZO1, FAR1, ZNF490, METTL21A, CTNND2, ZNF556, VPS33B, CTC1, TSPAN3, PALM, ACP7

Column: 41587_2022_1551_MOESM3_ESM.xlsx-Table_S2g5-Unnamed_4
Caption: Strand-seq library preparation could represent a readout to allow functional characterization of SVs (Fig. **1**)  Supplementary Tables 1–17
Genes (262): STK40, RFT1, TRMT1L, PHRF1, RAB9B, DEUP1, EXT2, CIAPIN1, DESI1, CDC23, PCDH12, RMDN3, PNLIPRP1, CTDSP2, PXK, COL6A2, RBM26, MAP3K8, FAT1, RHBDF2, INO80, NFATC1, PANK4, GANC, TIMM17A, CPSF1, WASHC2C, TAB1, TMEM235, MGA, ADGRB2, MAPKBP1, SSBP4, PMS2, C19orf38, ARMC7, NLRC4, CS, TMEM91, CD22, PRKACA, TMEM62, SLC7A10, CNNM4, FAM133A, RASSF3, RAD51, ARHGAP20, TGFBR1, ABHD14B, GAS6, CATSPER2, MAP7D3, TMEM160, TUBB8, MORC2, PTGES3L-AARSD1, DDX47, NHERF2, CROCC2, DNAJB12, METTL21A, ILF3, SERPINE2, MARVELD2, RIMKLA, WASHC3, RTF1, CYP4F22, RCBTB1, VPS33B, DRD4, PTHLH, ZNF106, TCP11L1, MRRF, TTBK2, RASAL1, LAMP2, CORO1C, GDPD1, HBA2, SYCE3, TECPR1, GLIPR2, RHOQ, PTK2B, KCTD15, PPA1, ADIPOR1, SAMD9L, ATP2A1, KIF18B, SYT5, PTPN22, PLAU, PWWP2A, BTK, FKBPL, ENTPD6, ZKSCAN7, E2F5, GDF15, MELTF, SOCS6, CGAS, ZBED3, XKR5, ARHGAP4, MSI2, ELOVL6, NUCKS1, ABCA5, RAB38, ANO7, MACROD2, SYNGR1, TCEANC, LRRC51, MEI1, YPEL1, LEF1, PRR11, FGFR1, NMNAT1, WDR45B, MASTL, PMS1, MYH13, EHD1, ARFGAP3, ADA2, TFR2, ZSWIM7, CEP76, PLS3, TSPOAP1, DTWD1, SIK2, VCPIP1, ADAMTS13, MTURN, CCDC134, MYB, PBRM1, EPB42, POTEE, TBC1D24, XAF1, TMEM44, MCM3, GLTP, TSN, ZNF780B, SLC35B3, PPAT, TCEA2, ZNF16, PPP2R1B, DSN1, NEK8, LEMD2, HEXB, ZNF141, SETD4, WNT7B, FCRL3, PTPN9, PBXIP1, DPH7, WIZ, PTGES3, LAMTOR1, ULK2, PCDHGA1, SEPTIN6, KCNJ12, ANAPC10, LARGE1, KLHL27, ZBTB10, FAM171A1, CDR2L, GATC, XRCC1, SPOCD1, MLC1, ACTR2, ATP5MG, ZNF680, CHST13, CCDC34, MAP1A, FAAP20, GBGT1, RGN, CHP1, PARP16, NMRK1, TCEANC2, RPA1, SDHAF3, OPRD1, AGAP2, SMAD7, SLC7A5, PRR5, AQP11, ZNF329, NELFCD, SAP130, GINS2, SPOUT1, ETV4, STX7, BRD1, FAM149B1, FAM219A, UNC45A, LUC7L, YARS1, CTU1, L3MBTL2, KLF15, IVD, ZBTB16, YAP1, PODNL1, SLC25A25, DCTN2, MBD2, ACADSB, TMEM161A, TIMM23, SULT6B1, PHF21B, SH3BP2, PRSS23, MAML2, FBXO21, SLC41A1, THRA, ERGIC3, ZSCAN30, MEIS3, TRDMT1, KIF19, SSH3, NCOR2, NME1-NME2, CCND2, MIGA2, ARF4, RASAL2, PGR, TNK1, UBTD2, MED1, AGPAT3, UFL1, HEXA, RPS6KC1

Column: 41587_2022_1551_MOESM3_ESM.xlsx-Table_S2g5-Unnamed_5
Caption: Strand-seq library preparation could represent a readout to allow functional characterization of SVs (Fig. **1**)  Supplementary Tables 1–17
Genes (260): NLRC4, FGFR1, WASHC2C, TSN, ARHGAP20, TMEM161A, NFATC1, ENTPD6, DNAJB12, MARVELD2, FAT1, ANO7, PMS1, SULT6B1, NCOR2, ZBTB10, EXT2, NUCKS1, ZNF16, VCPIP1, TUBB8, ZNF680, GDF15, KCTD15, CPSF1, NEK8, CATSPER2, DSN1, UBTD2, DCTN2, DPH7, RHBDF2, SAMD9L, MORC2, RASAL2, SERPINE2, MYH13, IVD, TRDMT1, RAB9B, EPB42, MSI2, METTL21A, MCM3, RASSF3, WNT7B, MRRF, ZSCAN30, PPAT, ANAPC10, ARHGAP4, PODNL1, WIZ, ZBED3, XRCC1, ACADSB, NME2, AQP11, MEI1, SAP130, CYP4F22, SPOUT1, PRKACA, CDC23, ATP2A1, SLC7A5, LARGE1, MLC1, LEMD2, PANK4, CCDC134, PWWP2A, CTU1, ZBTB16, DDX47, CGAS, FCRL3, DRD4, CHST13, GBGT1, TECPR1, SDHAF3, HEXA, PCDHGA1, MBD2, SLC35B3, TMEM91, GLTP, RPA1, KLHL27, FAM219A, POTEE, GAS6, ARF4, TMEM235, ADGRB2, KIF18B, MAP7D3, TCP11L1, PHRF1, SMAD7, PTHLH, PCDH12, PMS2, PBXIP1, NMRK1, GINS2, SYCE3, TSPOAP1, SLC25A25, STX7, TIMM17A, CEP76, RFT1, MIGA2, CNNM4, MYB, ABHD14B, ZKSCAN7, PXK, YARS1, L3MBTL2, ADA2, SLC7A10, ZNF106, ARFGAP3, SYT5, PARP16, PRR11, SH3BP2, XAF1, PRR5, ADIPOR1, GLIPR2, PTGES3, FAM171A1, CIAPIN1, ATP5MG, LRTOMT, RPS6KC1, RCBTB1, PTPN9, CD22, NMNAT1, ZNF141, CORO1C, MAPKBP1, UNC45A, ARMC7, TIMM23, FBXO21, ZNF780B, XKR5, LAMP2, THRA, OPRD1, PNLIPRP1, UFL1, RHOQ, CCND2, TGFBR1, SSH3, TCEA2, SOCS6, MTURN, TMEM62, PPP2R1B, MEIS3, PTPN22, BRD1, YPEL1, LAMTOR1, GANC, MED1, RAB38, ULK2, WASHC3, RBM26, RGN, MAML2, PHF21B, PLAU, RAD51, ELOVL6, RTF1, ABCA5, NELFCD, PBRM1, TAB1, RASAL1, CCDC34, SIK2, MELTF, HEXB, CDR2L, RMDN3, C19orf38, TMEM160, PGR, STK40, TCEANC2, FAM133A, CHP1, COL6A2, GDPD1, ETV4, LUC7L, GATC, SPOCD1, E2F5, SLC41A1, BTK, ACTR2, CTDSP2, ERGIC3, AGPAT3, TMEM44, KIF19, DESI1, INO80, HBA2, DTWD1, PLS3, AGAP2, MACROD2, NHERF2, TFR2, SYNGR1, ILF3, YAP1, SETD4, LEF1, MASTL, TNK1, PTGES3L-AARSD1, TRMT1L, CS, PRSS23, TCEANC, FAAP20, MAP1A, TBC1D24, RIMKLA, ZNF329, DEUP1, MAP3K8, WDR45B, SSBP4, TTBK2, KLF15, PPA1, KCNJ12, FKBPL, MGA, VPS33B, PTK2B, ADAMTS13, ZSWIM7, FAM149B1, EHD1

Column: 41587_2022_1551_MOESM3_ESM.xlsx-Table_S2h-Unnamed_4; 41587_2022_1551_MOESM3_ESM.xlsx-Table_S2h-Unnamed_5
Caption: Strand-seq library preparation could represent a readout to allow functional characterization of SVs (Fig. **1**)  Supplementary Tables 1–17
Genes (11): PRKCB, RPS6KA2, MVB12B, SLC67A2, FBXO22, MRPL48, FAM120B, NASP, NOTCH1, RHOH, SLC9A7
